Source: Rummagene, which extracts columns of genes from supplementary tables. Genes are given as human symbols even where the study used another organism, and not in the table's order.

Genes (15): VCL, RAF1, LMNA, MYH7, DSP, PKP2, NR2F2, PLN, TPM1, FLNC, JAG1, GATA4, EVC, ELN, MYBPC3
Column: 12920_2019_Article_618.nxml--Gene_DNA_change

Genes (11): FLNC, RAF1, JAG1, DSP, NR2F2, VCL, MYH7, LMNA, PKP2, TPM1, MYBPC3
Column: 12920_2019_618_MOESM7_ESM.xlsx-Suppl_Table_2-Unnamed_5; 12920_2019_618_MOESM7_ESM.xlsx-Suppl_Table_2-Unnamed_8
Caption: in the ACMG gene list not associated with a childhood onset disorder (n = **7**)  Additional file 7: Table S2. Returnable variant details

Paper: PMC6882371
